Paper: PMC12878758
Source: Rummagene, which extracts columns of genes from supplementary tables. Genes are given as human symbols even where the study used another organism, and not in the table's order.

Column: ao5c08390.nxml-1-Formulation_code; ao5c08390_si_001.pdf-1-Unnamed_0
Genes (10): ATP5PF, F10, F11, F12, F2, F3, F5, F7, F8, F9
